Paper: PMC5386589
Source: Rummagene, which extracts columns of genes from supplementary tables. Genes are given as human symbols even where the study used another organism, and not in the table's order.

Column: cddis201799x5.xls-Sheet1-Unnamed_1
Caption: Click here for additional data file
Genes (694): AACS, ABCC1, ABCC5, ABCG5, ABHD11, ABHD18, ABHD3, ABI1, ABL1, ACIN1, ACOT12, ADAM28, ADAMTS10, ADD3, ADGRG1, ADPGK, AFDN, AGAP4, AGAP6, AGBL2, AKAP17A, AKAP7, AKNA, AKR1B10, ALPK3, AMOTL2, AMPD3, ANK2, ANKIB1, ANKRD1, ANKRD27, ANKRD49, ANKRD6, ANKS1B, ANXA1, ANXA3, AP1G1, AP3B1, APOBEC3H, ARAP2, ARGLU1, ARHGAP12, ARHGAP27, ARHGEF10, ARL14, ARMCX2, ARRDC2, ATAD2, ATG16L2, ATOSA, ATP8B2, AURKA, AUTS2, BBC3, BCL9, BCLAF1, BEX1, BEX2, BICC1, BICDL1, BIK, BIN2, BLTP1, BMAL1, BMF, BMP2, BPTF, BRPF1, BTAF1, BTBD19, BTBD3, BTN2A1, BTN2A2, BTN3A1, C1GALT1, C2CD5, C3orf52, CA12, CACNB1, CAP2, CAPRIN2, CAPZA1, CARD11, CASP8, CBFA2T2, CBLB, CCAR1, CCDC120, CCDC14, CCDC191, CCDC66, CCDC68, CCDC88A, CCDC88C, CCDC93, CCDC9B, CCN1, CCN2, CCNC, CCNL1, CCNL2, CCSER2, CD53, CD8A, CDC42BPG, CDH1, CDH6, CDK18, CDR2, CDR2L, CELSR1, CEP162, CEP44, CEP57, CEP72, CEP78, CFTR, CGN, CHD1, CHD7, CLASP2, CLCNKA, CLDN4, CLEC2D, CLIC6, CLTCL1, CNOT6, CNTRL, COL22A1, COL2A1, COL5A2, COL9A2, COXFA4L3, CPAP, CPNE8, CREB5, CSAD, CSF3R, CSPP1, CSRNP2, CTH, CXCL10, CXCL6, CXCR4, CYRIB, CYTIP, DAB2IP, DAPK1, DBF4B, DBN1, DBNDD1, DCAF15, DCAF5, DCDC2, DCUN1D2, DDR1, DDX59, DGKD, DHX40, DHX57, DIP2A, DMKN, DMTF1, DMXL2, DNAAF1, DNAAF11, DNAAF9, DNAJB5, DNAJC10, DOCK10, DOCK2, DOCK5, DOP1B, DRC4, DTNA, DUSP2, DUSP4, DUSP9, DZIP1L, DZIP3, E2F3, EDN1, EIF4G3, ELMO2, ELOVL2, EML2, EML4, EOMES, EPB41L1, EPCAM, EPHA2, EPPK1, EPS8L3, ERBIN, ERO1A, EVC, EXOC6, EXOG, FABP3, FABP5, FAIM, FAM111A, FAM13B, FAM3B, FANCD2, FAT1, FBLIM1, FBXL12, FBXW7, FCRL6, FEM1C, FGF19, FILIP1L, FMNL2, FMO1, FNBP4, FNDC5, FOCAD, FOXP3, FRMD4B, FYB2, GABRP, GALNT11, GARRE1, GATA6, GATAD1, GBP1, GBP5, GFPT2, GIMAP7, GNAS, GOLGA2, GPATCH8, GPCPD1, GPR171, GPRC5B, GPSM1, GRAMD1A, GRAMD1B, GREB1, GRM6, GSDME, GSE1, HELZ, HGSNAT, HIC2, HKDC1, HLA-DRB5, HMGB2, HMGXB3, HNRNPA1L2, HNRNPH1, HNRNPK, HOPX, IAPP, ICE1, IDO1, IFI16, IGF2BP2, IGSF3, IKBIP, IKZF4, IL18RAP, IL27RA, IL7R, INPP5D, INPP5E, INPPL1, INTS6L, INTU, IP6K3, IQCB1, IRAG2, ITGA6, ITGAX, ITK, KATNBL1, KATNIP, KCNAB2, KDM3A, KDM3B, KDM5B, KIAA1191, KIF12, KIF18B, KIF21B, KLF5, KNTC1, KRABD3, KRIT1, KRT19, KRT23, L3MBTL1, LAMC2, LGALS3, LIF, LINS1, LONRF1, LOXL4, LPXN, LRRC1, LRRC37B, LYPD6B, LZTS3, MAGED2, MAMLD1, MAP2, MAPK7, MAPK8IP3, MBOAT1, MCAM, MCF2L, MCOLN2, MCU, MDGA1, MEAF6, MELK, METAP1, METTL8, MFN1, MID1, MIS18BP1, MLF1, MMP7, MON2, MOSPD1, MS4A1, MSANTD2, MSL1, MSL3, MTCL1, MTF2, MTMR1, MTMR11, MTOR, MTR, MTRF1, MYL12A, MYO19, NAA16, NAA40, NAIP, NAV2, NBEAL2, NBPF15, NCBP3, NCKAP5L, NCOA5, NCOR2, NDC80, NEB, NEDD9, NFAT5, NFATC2, NFATC2IP, NFYB, NHSL3, NINL, NIPA1, NIPAL2, NKTR, NOMO3, NPEPPS, NPIPB3, NR2C1, NRBP2, NSD2, NSMAF, NSMF, NTM, NUAK2, NUP107, NUP58, NUSAP1, OCLN, OGT, OLR1, OSBPL3, OSBPL7, OXSR1, PABIR2, PABIR3, PAK1, PALMD, PAN3, PAPLN, PARP15, PARP8, PASK, PAXBP1, PCMTD2, PCNX2, PCSK1N, PDE7A, PDGFA, PERP, PFKFB3, PFKM, PFKP, PGBD1, PGBD2, PHACTR4, PHC1, PHETA2, PHF2, PHF20L1, PIF1, PIK3R5, PIM2, PIP5K1A, PITPNM1, PKHD1, PLCB2, PLCG1, PLEKHA5, PLEKHH1, PLXDC1, PLXNA1, PLXNA3, PLXNC1, PMEPA1, PMS1, PNMA3, POC5, POFUT2, POGLUT1, POGZ, POLI, PPARD, PPIL3, PPIP5K2, PPP4R1, PPWD1, PRAG1, PRC1, PRDM10, PREX1, PRKCD, PROCA1, PRPF38B, PRPF39, PRSS22, PSTPIP2, PTBP2, PTBP3, PTK7, PTPN12, PTPRC, PTPRE, PTPRM, PTPRU, PYHIN1, R3HDM1, RAB11FIP1, RAB22A, RACGAP1, RAD51B, RANBP17, RAP1GAP2, RAP2B, RARA, RASSF3, RBM25, RBM26, RBM39, RC3H1, RCBTB2, RCC2, RELCH, RELL2, REXO1, RFWD3, RFX5, RGCC, RGS1, RHBDF1, RHBDF2, RHOH, RINT1, RIPOR1, RMP64, RNF19A, RNF207, RNF213, RNF44, ROBO1, RREB1, RSRC2, RSRP1, RUBCNL, S100A11, S100A14, S100A6, SAMD3, SAMD9L, SCARF1, SCD5, SCML1, SEMA3B, SEMA4D, SENP6, SENP7, SERPINE2, SEZ6L2, SF3B1, SFXN3, SGIP1, SH3YL1, SHTN1, SIGLEC15, SIK1, SIN3B, SINHCAF, SIPA1L3, SIRAL2, SLA, SLC12A2, SLC17A4, SLC18B1, SLC19A2, SLC22A17, SLC25A33, SLC25A36, SLC35E2B, SLC36A1, SLC37A3, SLC45A4, SLC4A3, SLC5A9, SLC66A3, SLC6A1, SLC6A11, SMARCAD1, SMC4, SMCHD1, SMN1, SMN2, SMPX, SMU1, SNAP25, SNX10, SORBS2, SORT1, SOS1, SOX4, SPATA21, SPATS2, SPIN1, SPINT1, SPIRE2, SPP1, SRC, SREK1, SRPK1, SRRM1, SRSF11, SRSF4, SRSF6, ST14, STK17B, STK33, STK36, STMN1, STXBP3, SYNGAP1, SYNJ2, SYTL2, TACSTD2, TARBP1, TASOR, TBCK, TBK1, TBX3, TCERG1, TDG, TECTA, TENM1, TENT2, TEP1, TES, TET3, TFEC, TGFBI, TGFBR1, TGIF1, THOC2, TIPARP, TLE1, TMC5, TMEM150C, TMEM237, TMEM39A, TMEM51, TMEM67, TMPO, TMX3, TNFAIP2, TNFAIP3, TNFRSF12A, TNFRSF19, TNFSF14, TNKS, TNRC6A, TOGARAM2, TOPBP1, TP53BP2, TP53I3, TPM1, TPM4, TPP2, TRA2A, TRAF1, TRAF5, TRIM31, TRIO, TRNP1, TRO, TSC1, TSPAN15, TTYH3, TUBB4A, TUBG2, TUT4, UBE2C, UBP1, UCHL1, UGCG, UHRF2, USP11, UXS1, VCAM1, VCL, VCPKMT, VEZT, VPS13A, VPS50, VPS8, VSIG10L, VTCN1, WASHC2C, WASHC4, WEE1, WHRN, WNT11, WSB1, WWC3, XPO1, XXYLT1, YBX3, YEATS2, YWHAZ, ZC3H3, ZCCHC8, ZDHHC17, ZDHHC6, ZFP90, ZGRF1, ZMAT1, ZMIZ2, ZMYM2, ZMYM4, ZMYND11, ZMYND15, ZNF140, ZNF141, ZNF165, ZNF189, ZNF195, ZNF200, ZNF274, ZNF300, ZNF302, ZNF331, ZNF334, ZNF354A, ZNF354B, ZNF404, ZNF436, ZNF44, ZNF440, ZNF449, ZNF45, ZNF532, ZNF558, ZNF608, ZNF75A, ZNF75D, ZNF813, ZNF823, ZNF827, ZNF83, ZSCAN18, ZSWIM4, ZXDB

Column: cddis201799x9.docx-0-Gene
Caption: Click here for additional data file
Genes (106): ABCG5, ABHD3, ACACB, ACOT12, ACSM5, ACY3, AGXT2, ANKRD49, ANXA1, ANXA3, AOX1, APOF, ATOH8, BCKDK, BCL3, BLVRB, C6, CCNC, CCNL2, CD53, CD82, CEBPB, COPZ2, COQ8A, CYP8B1, CYTIP, DDX59, DES, DHX40, DNAJC10, EBP, EGFL7, ELOVL2, EPB41L1, EPCAM, ERO1A, FAM111A, FDFT1, FMO1, FOXA3, FUOM, GCAT, GCK, HJV, HMGB2, HNRNPK, HOPX, HSD3B7, KCNK5, KIF12, LAMTOR2, LGALS3, LIMS2, LPXN, MCAM, MID1IP1, MOSPD1, MRPL54, MT1A, MYL12A, NDUFB10, NDUFB7, NIPAL2, NOSIP, NOTUM, NPR1, NUDT2, ORAI1, PLA2G2A, PLAAT3, PLAC9, PMVK, PPIL3, PTH1R, PTMS, PTPRC, RANBP17, REEP6, RGS1, RGS3, S100A11, SERPINE2, SLC17A3, SLC25A33, SLC25A47, SLC27A5, SLC67A1, SLC6A13, SMC4, SOD3, SPIN1, SPTBN2, SRD5A1, STMN1, TCEA3, TFR2, TLE1, TLE2, TMEM161A, TPST2, TUBA4A, UPB1, VCAM1, WEE1, XPO1, YWHAZ

Column: cddis201799x6.xls-Sheet1-Unnamed_1
Caption: Click here for additional data file
Genes (815): A4GALT, AARS1, ABCA1, ABCC3, ABCG2, ABHD1, ACACB, ACADL, ACADS, ACADSB, ACAT1, ACBD4, ACOT2, ACSL5, ACSM5, ACTG2, ACY3, ADAMTSL3, ADCY10, ADGRL4, ADH1B, ADH1C, ADH4, ADH6, ADI1, ADK, ADRA1A, ADRA2B, AFF3, AGAP3, AGFG2, AGMAT, AGT, AGXT2, AIF1L, AIG1, AK2, AKR1C1, AKR1C4, AKR1D1, AKR7A2, AKR7A3, AKR7L, ALDH1A2, ALDH1B1, ALDH1L1, ALKBH7, ALPL, AMOTL1, ANGPTL8, ANKRD35, ANKS4B, ANO7, ANP32B, ANTXR2, ANXA10, AOX1, AP1S2, APCS, APLNR, APOA4, APOA5, APOF, APOL1, APRT, AQP7, AR, ARHGAP35, ARHGEF26, ARL3, ARLN, ARMC5, ARSD, ART5, ASB13, ATF5, ATOH8, ATP5ME, ATP5MJ, ATP6V0D1, ATP6V0E1, ATP6V0E2, AURKAIP1, AVPI1, AZGP1, B3GAT1, BAG1, BAIAP2, BBOX1, BCKDK, BCL3, BLCAP, BLVRB, BMPER, BNIP3, BOK, BPIFB2, BST2, BTBD16, C12orf57, C14orf180, C1QB, C1QTNF1, C1orf115, C4B, C4BPA, C4BPB, C6, C6orf52, C7, C8A, C8B, C8G, CACYBP, CAMK2B, CAPN5, CAPN8, CAT, CATSPERG, CAVIN1, CCDC167, CCDC196, CCDC71L, CCDC85B, CCL19, CCL21, CCL23, CD14, CD209, CD4, CD81, CD82, CDA, CDC34, CDC42EP4, CDIPT, CDKN1A, CEBPB, CERK, CES1, CETP, CFAP57, CFHR3, CFHR4, CFHR5, CGNL1, CGREF1, CHCHD10, CHCHD2, CHCHD5, CHI3L1, CHMP2A, CHPF2, CHRNA4, CIDEB, CISD1, CISD3, CISH, CITED4, CKS1B, CLDN5, CLEC1B, CLEC4G, CLPB, CLPP, CLYBL, CMBL, CNDP1, CNN1, CNPY3, COA3, COL9A3, COLEC10, COPZ2, COQ8A, COX14, COX5B, COX6A2, COX7A1, CPE, CPED1, CPN1, CRADD, CRHBP, CRP, CSRP2, CTDSPL, CTPS1, CTSF, CXCL14, CXCL2, CYB5A, CYC1, CYP11A1, CYP17A1, CYP1A1, CYP27A1, CYP2A13, CYP2A7, CYP2B6, CYP2C8, CYP2D6, CYP2D7, CYP2J2, CYP3A43, CYP46A1, CYP4A11, CYP4A22, CYP4F11, CYP4F2, CYP4F22, CYP7B1, CYP8B1, DAO, DBI, DCXR, DDRGK1, DDT, DEPP1, DES, DGAT2, DHODH, DHRS3, DHRS4L2, DIO3, DMD, DNAJA4, DNAJB1, DNAJB2, DNASE1L3, DNPH1, DPM3, DPP7, DPT, DSTN, DUSP23, DYNLL2, DYSF, EBP, ECHDC3, ECHS1, ECI1, ECI2, ECSCR, EFEMP1, EGFL7, EIF2B3, EIF4EBP1, ELN, ELOVL6, EMP2, ENG, EPHX1, EPN1, EPO, EPOP, ERP29, ESPNL, ETFBKMT, ETHE1, ETNK2, EXOC3L1, EXOC4, EXOSC4, F11, F13A1, F2, F9, FABP1, FABP4, FADS6, FAH, FAHD2A, FAM110B, FAM13A, FAM162A, FAM167B, FAM174C, FAM20C, FAM50B, FAM9B, FANCC, FARS2, FBXL15, FCN2, FCN3, FDFT1, FETUB, FGGY, FIS1, FKBP4, FNDC4, FOXA3, FPGS, FTCD, FUOM, FUT6, FXN, FXYD3, GADD45GIP1, GALK1, GAMT, GATA5, GATD3, GBA3, GBE1, GC, GCAT, GCDH, GCHFR, GCK, GCKR, GCNT2, GFRA1, GFUS, GGACT, GGT5, GID4, GJB1, GJB2, GLYAT, GNAO1, GNRH2, GOLT1A, GOT2, GPD1, GPER1, GPKOW, GPRC5C, GPT, GPX2, GRHPR, GRIA3, GRINA, GRPEL1, GSTA1, GSTA2, GSTZ1, H1-2, HAAO, HABP2, HACL2, HADH, HAO1, HAO2, HAX1, HBB, HERC5, HHEX, HINT1, HINT2, HIVEP1, HJV, HMGCL, HMGCS2, HPX, HRC, HSD11B1, HSD17B10, HSD17B14, HSD17B8, HSD3B7, HSP90AA1, HSPA1A, HSPA8, HTRA1, HYAL1, HYKK, IBA57, IDH1, IER2, IFI6, IFITM3, IGF1, IGFBP2, IGFBP4, IGFBP5, IGFBP6, IGSF8, IGSF9, IL17RE, IL1RN, IL27, IL36R, ILRUN, IMP3, IMPA2, INHBC, INHBE, IRF2BPL, IRF6, ISLR, ISOC2, ITPR2, IVD, KCNK5, KDM8, KHK, KIAA2013, KIF3A, KLHL24, KLHL25, KNDC1, LAGE3, LAMA4, LAMTOR2, LAP3, LARP4, LBP, LCN2, LDHD, LDLRAP1, LEAP2, LGALS2, LGALS4, LIMS2, LMAN2, LPA, LRCOL1, LRFN3, LRP3, LRRC3, LRTOMT, LSM10, LTF, LY6E, LYVE1, MAGIX, MAL, MAOA, MAST4, MAT1A, MCAT, MCC, MCRIP2, MDH2, MED29, METRN, METTL26, MFAP3L, MFSD2A, MGMT, MGST1, MGST3, MICU1, MICU3, MID1IP1, MMAB, MMRN2, MOCOS, MOCS1, MOGAT2, MON1A, MPND, MPPED1, MRGPRF, MROH2A, MRPL11, MRPL20, MRPL24, MRPL28, MRPL36, MRPL37, MRPL52, MRPL54, MRPS15, MRPS18A, MRPS2, MRPS34, MSRA, MSRB1, MT1A, MT1F, MT1G, MT1H, MT1M, MT1X, MTG2, MTLN, MUC6, MYLK, MYO16, MYOM2, NAT2, NDUFA10, NDUFAB1, NDUFAF8, NDUFB10, NDUFB7, NDUFS4, NDUFS6, NECAB2, NEIL2, NENF, NEU4, NFIX, NHERF2, NNMT, NOSIP, NOTUM, NPR1, NPTXR, NQO2, NR3C1, NSDHL, NSMCE1, NT5E, NTHL1, NUCB1, NUDT2, NUPR1, OAZ1, OCIAD2, OGDHL, OLFML3, ORAI1, OVGP1, P2RX6, PACRG, PACSIN3, PADI4, PAIP2B, PANX2, PAPPA2, PCBD1, PCBP3, PCCB, PCDH1, PCK2, PCOLCE2, PDE4DIP, PDGFC, PDSS2, PDZD8, PEMT, PEX16, PGAM1, PGLYRP2, PGM1, PGM5, PHGDH, PHOSPHO1, PHYHIP, PI16, PID1, PIGN, PIGV, PIH1D1, PIN1, PIR, PITPNC1, PLA1A, PLA2G2A, PLA2G5, PLAAT3, PLAAT4, PLAC9, PLEKHF1, PLPP3, PMPCA, PMVK, PNLDC1, POLD2, POLE4, POLR2F, POP7, PPP1R1A, PPP1R3B, PPP1R3G, PPP1R7, PRDX1, PRDX4, PRDX5, PRDX6, PRELP, PREPL, PSAT1, PSMA7, PSMB1, PSMB2, PSMB3, PSMB6, PSMB7, PSMC1, PSMC3, PSMD8, PTDSS1, PTGR1, PTH1R, PTMS, PYCR3, PZP, QDPR, R3HCC1, RABAC1, RABEPK, RAMP1, RAMP2, RAMP3, RARRES2, RASL10B, RBMS3, RBP5, RCAN1, RCC1, RDH16, REEP5, REEP6, REX1BD, RGS3, RHBG, RITA1, RNASE1, RNASEH2C, RND2, RNF130, RNF181, RNF187, ROBO4, ROPN1B, RPL10A, RPL21, RPL27, RPL30, RPL41, RPP25L, RPS15, RPS19BP1, RPS21, RPS26, RPS27, RPS5, RXRA, S100A12, S100A8, SAA1, SACK1F, SAMD12, SAMD14, SARDH, SCAMP3, SCAND1, SCCPDH, SCG5, SCGB3A1, SDC2, SDHAF1, SELENBP1, SELENOM, SELENOP, SELP, SERINC5, SERPINA10, SERPINA11, SERPINA6, SERPINA7, SERPIND1, SF3B5, SFTPD, SFXN1, SGCA, SH2D6, SH3RF2, SHD, SHISA4, SHMT1, SHMT2, SIGIRR, SIVA1, SKAP1, SLAMF9, SLC13A3, SLC16A2, SLC16A8, SLC17A2, SLC17A3, SLC1A1, SLC22A1, SLC25A22, SLC25A26, SLC25A47, SLC27A5, SLC28A1, SLC2A8, SLC31A1, SLC33A2, SLC39A14, SLC44A1, SLC46A3, SLC5A6, SLC66A2, SLC67A1, SLC6A12, SLC6A13, SLPI, SLX9, SMARCD2, SMCO4, SMDT1, SMG5, SMIM12, SMIM24, SMO, SMPD1, SNCG, SOD1, SOD3, SORBS3, SORD, SOX5, SPCS2, SPDYC, SPR, SPTBN2, SRCIN1, SRD5A1, SRD5A2, SRPRB, ST6GAL1, ST6GALNAC2, STAB2, STEAP3, STIP1, STK40, STOML2, STX1B, SULT1A1, SULT1A2, SURF1, SUSD4, SVEP1, SYNPO, SYPL2, TACO1, TALDO1, TANGO2, TANGO6, TBC1D2B, TBXA2R, TCEA3, TEF, TFDP2, TFF3, TFR2, TGFBR3, THEM6, THYN1, TIMP3, TLE2, TM2D2, TMEM101, TMEM107, TMEM14A, TMEM160, TMEM161A, TMEM187, TMEM219, TMEM222, TMEM238, TMEM250, TMEM37, TMEM45A, TMEM97, TMT1B, TMUB1, TNFSF10, TOLLIP, TOMM7, TPI1, TPRG1L, TPSB2, TPST2, TRAPPC9, TRIB3, TRIR, TRPM8, TSKU, TSPAN33, TSPAN9, TSPO, TSR3, TTC12, TTPA, TUBA4A, TXN2, UBB, UFSP1, UGT2B10, UGT2B7, UPB1, UQCRFS1, UXT, VIL1, VPS18, VRK3, VWA1, VWF, WBP1L, WBP2, WDR72, WDR74, WNT5B, XBP1, XRCC5, XYLB, ZBTB20, ZFAND2A, ZFP1, ZG16, ZNF385B, ZNF622, ZNG1E, ZNHIT1, ZNHIT2, ZSCAN2
